Source: Rummagene, which extracts columns of genes from supplementary tables. Genes are given as human symbols even where the study used another organism, and not in the table's order.

Genes (12): AGR2 AGR3 CD9 CEACAM5 EPCAM FABP4 MUC1 PCDH1 S100A14 S100P SPRR3 SULT2B1
Column: v1.xml-Table_1-S_N_sum

Paper: PMC5001500
